Paper: PMC4640563
Gene lists read by software from the paper's tables and supplementary files (Rummagene). Names were converted to human gene symbols, whatever the organism studied; row order is not kept.

Column: pone.0142486.s003.xls-Sheet0-A
Caption: twins revealed significant differences in 789 human oligo probes (corresponding to 537 human genes, **S1 Table**)  Differential human gene expression in paired comparisons.(XLS)  Click here for additional data file
Genes (525): ABCA13, ABCB10, ABCC6, ABRAXAS1, ACADSB, ACAT2, ACKR3, ACSL1, ACTG1, ADA2, ADAMTS14, ADAMTS2, ADAMTSL2, ADGRD2, ADORA3, AGAP1, AGPAT1, AHNAK, AK1, ALDH9A1, ALG1, ALOX15B, AMH, ANAPC5, ANKRD10, ANKRD22, AP4S1, AP5B1, APBA1, APCDD1, APOBEC3B, APOF, APOL2, ARF3, ARHGAP32, ARHGEF12, ARPC5L, ARTN, ATG5, ATOH7, ATP2A2, ATP5ME, ATP6V1E2, AZU1, B3GALNT1, B3GLCT, BATF2, BCL7A, BHLHE23, BICDL2, BICRA, BOD1, BORCS8-MEF2B, BRPF1, BZW1, C12orf42, C1QTNF4, C1orf21, C2CD2, C2CD4B, CACNG6, CAMSAP2, CAV1, CCDC112, CCDC144A, CCDC174, CCDC191, CCR5, CCT6A, CD160, CD177, CD180, CD200R1, CD247, CD274, CD3D, CD48, CD84, CDC40, CEACAM1, CEACAM6, CEBPA, CEBPZ, CEP290, CEP43, CEP89, CGGBP1, CHGA, CHI3L2, CHIT1, CHRNA4, CIMAP1D, CKS1B, CLC, CLDN3, CLIC5, CMKLR1, COX11, COX5A, COX6B2, CPA3, CPM, CREB3L3, CRY1, CRYZ, CSF1, CSNK2A1, CTR9, CTRC, CTSG, CTXN1, CUX2, CWC25, CXCL3, CXCR5, CXCR6, CYP4F2, DAAM2, DDX54, DDX55, DDX6, DDX60L, DEFA4, DHRS12, DNAJB6, DNASE1L3, DOCK4, DOLPP1, DUOXA2, DUSP15, DUSP5, DYM, DYNLT2B, DYRK2, DYSF, EBF4, ECHDC3, EEF1B2, EIF2AK2, EIF2AK3, EIF3H, EIF3K, ELANE, EMX1, ENAH, ENY2, EOMES, EPDR1, EPOR, EPS15, EPSTI1, ETV7, EVX1, EXOC3L1, FAM20C, FAM3C, FAM43A, FASLG, FAU, FBH1, FBXL22, FCAR, FCER1A, FCN2, FCRL3, FGF3, FGFBP2, FKBP5, FOXB1, FPGS, FTH1, FZD3, GAB2, GFRA4, GGT7, GH2, GINS2, GLI1, GPN3, GPR18, GPR183, GPR20, GPR68, GPX7, GRIN1, GRPR, GSTA4, GTF2IRD2, GYG2, GZMA, GZMH, GZMK, H1-4, HADHA, HAUS7, HDC, HDGFL2, HECTD2, HES4, HK2, HLA-A, HLA-DQA2, HLA-DQB1, HNRNPA1, HNRNPR, HOPX, HOXA6, HP, HPR, HS3ST1, HSPA8, HTRA3, ID1, IFI35, IFI44, IFI6, IFIT2, IFIT3, IGH, IGK, IKBKE, IKZF2, IL1R1, IL2RB, IL4, IL5RA, INHBA, IRX3, ISG15, ITPK1, JDP2, KCNE5, KCNK3, KHDC4, KISS1R, KLF2, KLRB1, KLRC1, KLRC2, KLRC3, KLRD1, KLRF1, KLRG1, KREMEN1, KRT3, KRT72, LAIR2, LAMA1, LAMTOR3, LAX1, LENG9, LGALSL, LGR6, LMO1, LRATD2, LSM8, LTBP1, LTBP3, LTF, LY6G6F, LYNX1, MAEA, MAGT1, MAN1C1, MAPKAPK5, MATK, MCTP2, MLXIP, MMP17, MNMIP1, MOB4, MON1B, MPHOSPH6, MPHOSPH8, MR1, MRPS18B, MS4A2, MSRA, MTAP, MTR, MXD3, MYBL1, MYBPH, MYC, MYCN, MYL12B, MYLK2, MYOM2, MYOZ3, MYPOP, N4BP2, NASP, NAT8, NCAPD3, NCR3, NDUFAF4, NEUROG1, NFATC2, NLGN3, NMUR1, NOL4L, NR1D2, NR3C1, NSL1, NTRK3, NUBP2, NUDT9, OAS3, OASL, OLAH, OLFM4, OR7A17, OTUD7A, PACS2, PADI2, PADI4, PAK1IP1, PANX2, PARM1, PAX5, PAXBP1, PCDH9, PCMTD1, PCYOX1, PDIK1L, PERP, PEX3, PHAX, PHC2, PHF10, PIGT, PITPNC1, PLEKHA7, PLPP4, PLXDC1, PNMT, POLG, POLI, PPP1R17, PPP2R1B, PPP2R2B, PRIMA1, PRL, PRMT6, PRR5L, PRRC2C, PRSS23, PSMG1, PTCD2, PTCD3, PTGDR2, PTGES3, PTH2, PTMA, PTP4A2, PTPRJ, PTPRZ1, PYHIN1, QPCT, RAB1B, RABGAP1L, RADX, RALGDS, RANBP2, RASGRF2, RASIP1, RBM34, RCC1, RELA, RETREG1, RFK, RFXAP, RGR, RHOV, RIMS3, RLN2, RLN3, RNF166, RNF207, RORA, RP2, RPL13A, RPL17, RPL23, RPL23A, RPL24, RPL26L1, RPL27A, RPL32, RPL7A, RPS14, RPS15A, RPS2, RPS23, RPS25, RPS26, RPS3A, RPS7, RPSA, RSAD2, RTKN2, RUNX2, S100A12, S1PR5, SAMD9, SAXO6, SBDS, SCARA5, SCGB3A1, SCRN2, SECTM1, SELENOW, SEPTIN5, SERF2, SERPING1, SET, SETD2, SGF29, SH2D1A, SH2D1B, SHANK3, SHH, SIGLEC5, SIMC1, SINHCAF, SLC1A3, SLC20A1, SLC20A2, SLC25A12, SLC26A8, SLC30A2, SLC30A4, SLC39A5, SLC4A10, SLC5A2, SLC6A6, SLIT1, SLPI, SMG1, SNRNP200, SNRPF, SOCS1, SOX18, SP3, SPINK2, SPON1, SPP1, SQLE, SRGAP1, ST3GAL1, STAT1, STK11, SUMO2, SV2A, SYT17, SYTL2, TAMALIN, TARP, TBKBP1, TBX1, TBX21, TCL1B, TFCP2, TFF2, TGFB1I1, TGFBR3, THY1, TIGIT, TIMD4, TMED2, TMEM100, TMEM119, TMEM121B, TMEM140, TMEM204, TNFAIP6, TNNT3, TOX, TPM3, TPPP3, TRAPPC4, TRERF1, TRIM25, TRIM52, TRIM6, TRMT1L, TSEN54, TSPOAP1, TTF1, TVP23C-CDRT4, TWIST1, UBE2V1, USP18, UTS2R, VEGFA, VWA7, WARS2, WDFY3, WTAP, XCL1, XCL2, XPNPEP3, YBX1, ZBED4, ZBED5, ZBP1, ZBTB2, ZC3H13, ZFP36L2, ZMYM6, ZNF175, ZNF236, ZNF25, ZNF354A, ZNF433, ZNF468, ZNF48, ZNF540, ZNF594, ZNF611, ZNF638, ZNF704, ZNF764, ZNF775, ZNF813

Column: pone.0142486.s003.xls-Sheet0-B
Genes (1011): AANAT, ABCB1, ABCD3, ABHD10, ACACA, ACAD10, ACADSB, ACAT2, ACE, ACKR3, ACO1, ACOX3, ACTB, ACTC1, ADA2, ADAM22, ADAM33, ADAMTS14, ADAMTS2, ADAMTS5, ADAMTS7, ADAMTSL2, ADAMTSL4, ADARB1, ADAT3, ADCY7, ADCY9, ADGRD2, ADHFE1, ADORA3, AFAP1, AGAP1, AGO3, AGPAT1, AGPAT5, AHCYL1, AHI1, AHNAK, AJUBA, AKAP12, ALDOA, ALKBH5, ALOX15B, ALPG, ALPP, AMH, AMN, AMOT, ANAPC1, ANAPC5, ANGPTL6, ANKRD10, ANKRD13D, ANKRD22, ANKRD53, ANXA3, AP1AR, AP4S1, APC2, APCDD1, API5, APLN, APOBEC3B, APOL3, APOL6, AQP2, AQP5, ARHGAP32, ARHGAP6, ARHGEF6, ARID1B, ARID2, ARIH2, ARL6IP5, ARTN, ARX, ASB2, ASCL2, ASNS, ATCAY, ATE1, ATG5, ATMIN, ATOH7, ATP5ME, ATP6V1E2, AUTS2, AZU1, B3GALNT1, B3GLCT, B3GNT6, B3GNT7, B4GALT2, BACE2, BAG3, BATF2, BBS5, BCKDHB, BCL11A, BCL2L14, BCL7A, BEX5, BHLHE22, BHLHE23, BICD1, BICRA, BORCS8-MEF2B, BPI, BRD2, BRPF1, BTG2, BZW1, C18orf54, C1QTNF4, C1orf21, C2CD4B, C2orf68, C5AR2, CA8, CAAP1, CACNA1A, CACNA1B, CACNA1E, CACNA1G, CACNG4, CACNG6, CACUL1, CAMKK2, CAMSAP2, CAND1, CARD9, CASD1, CASP2, CASZ1, CAV1, CCAR1, CCDC112, CCDC120, CCDC191, CCDC88C, CCL21, CCL24, CCNJ, CCNQ, CCR3, CCR5, CCT6A, CD160, CD177, CD1C, CD247, CD2AP, CD84, CD96, CDC14B, CDC42BPG, CDC42EP1, CDC42EP4, CDH22, CDK5R2, CEACAM3, CEACAM6, CEACAM7, CEACAM8, CEBPA, CEBPZ, CENPB, CENPC, CEP126, CEP290, CEP43, CEP85L, CFAP65, CGGBP1, CHDH, CHGA, CHIT1, CHRM4, CHRNA4, CHRNA7, CHRNB1, CHST5, CKS1B, CLDN3, CLEC4D, CLIC5, CLK1, CLOCK, CMIP, CNGB1, CNNM2, CNOT6, CNST, CNTN2, COBLL1, COCH, COL13A1, COL14A1, COL27A1, COLEC12, COLGALT2, COLQ, COX11, COX6B2, CPA3, CPED1, CPM, CPNE7, CPTP, CREB3L1, CREB3L3, CREG2, CRHR1, CRHR2, CROT, CRY1, CRYBB3, CRYZ, CSF1, CSHL1, CSPP1, CTF1, CTH, CTRB2, CTSG, CUL4B, CUX2, CX3CL1, CXCL3, CXCR5, CXCR6, CYP11A1, CYP3A5, CYP4F2, CYTH1, CYTH2, DAB1, DCBLD1, DDX31, DDX55, DDX60L, DEFA4, DEMA1, DENND4A, DHH, DIO2, DIS3, DLG5, DMWD, DNA2, DNAI4, DNAJA1, DNAJB4, DNAJB6, DNAJC16, DNAJC18, DNAJC19, DNASE1L3, DOCK2, DOCK6, DONSON, DPH6, DPP4, DPY19L4, DRD2, DUOXA2, DUSP15, DUSP4, DYM, E4F1, EBF1, EBF4, EDC3, EEIG1, EID2, EIF2AK3, EIF3H, EIF3K, EIF3M, EIF4B, EIF4E, EIF4ENIF1, ELANE, ELAVL1, ELK4, ELOVL4, EML2, EMX1, ENPP3, ENY2, EOMES, EPDR1, EPOP, EPOR, ERCC8, ERG, ERMP1, ERN1, EVX1, EXOC3L2, F13A1, FAAP20, FAM124A, FAM3C, FAM43A, FANCM, FANK1, FASLG, FASTKD1, FAU, FBH1, FBRSL1, FBXL19, FBXO17, FBXO21, FBXO44, FCAR, FCER1A, FCGBP, FEZ1, FGD1, FGF22, FGF3, FGFBP2, FKBP5, FOXB1, FOXC2, FOXD3, FOXE1, FOXH1, FOXK2, FOXL1, FOXS1, FRMD4A, FTH1, FXYD3, FYCO1, FZD3, GALR3, GAST, GATA6, GATM, GDF1, GDF5, GDPD1, GFRA3, GFRA4, GGA2, GGTLC2, GH2, GINS2, GIP, GJD3, GLCCI1, GLI1, GLIS1, GNL1, GNPTAB, GNRH2, GOLGA3, GOLGA4, GOPC, GP9, GPAM, GPD1, GPHA2, GPHB5, GPN3, GPR161, GPR17, GPR173, GPR183, GPR25, GPR3, GPR37L1, GPR68, GPR84, GPRASP1, GPRIN2, GPRIN3, GPX7, GRB7, GRIN1, GRPEL1, GRPR, GSDMA, GTF2I, GTF3C3, GZMK, H2AC21, H2AZ2, H2BC17, H4C4, HACE1, HADHA, HAUS7, HBP1, HDC, HDGFL2, HECTD2, HELZ2, HES4, HHAT, HK2, HLA-DMB, HLA-DPA1, HLA-DPB1, HLA-DQB1, HLTF, HMGN1, HMX1, HNF1A, HNF1B, HNRNPH1, HNRNPM, HNRNPR, HORMAD2, HOXB13, HOXD3, HP1BP3, HPGD, HRH2, HRK, HSCB, HSD17B12, HTR1D, IAPP, IER5, IFI27, IFI35, IFI6, IGH, IGIP, IGK, IKZF2, IKZF3, IKZF4, IL17RC, IL1R2, IL23R, IL2RB, IL3RA, IL4, IL5RA, IL7R, INF2, INSM1, INTS3, IQGAP3, IRF2BPL, IRF4, IRX3, IRX4, ISM1, ITGB8, ITPR1, ITPRIP, JAKMIP1, JOSD2, JPH2, KCNAB3, KCNE5, KCNH8, KCNK10, KCNQ5, KCTD1, KDSR, KIF5C, KIR3DL2, KISS1R, KIT, KLF2, KLRB1, KLRG1, KMO, KREMEN1, KRIT1, KRT13, KRT14, KRT3, KRT72, KRT76, KRT85, L3MBTL3, LAMA1, LAMA2, LAMTOR3, LARGE1, LBH, LEF1, LGR4, LHB, LMO1, LPAR5, LPGAT1, LRFN1, LRP3, LRRC1, LRRC46, LRRN2, LSM11, LST1, LTA, LTB4R2, LTBP1, LTBP3, LTF, LTK, LUZP1, LY6D, LYNX1, MAEA, MAF, MAGEB1, MAGT1, MAML3, MAMSTR, MAP1LC3A, MAP2K7, MAP3K12, MAP3K7CL, MAP3K9, MAP4K2, MAP7D1, MAPK8, MAPKAPK5, MARK2, MASP2, MAST1, MATN4, MBTPS1, MCTP2, MDM2, MEX3C, MFSD2A, MFSD6, MID2, MKRN3, MLH3, MLXIP, MMP17, MNMIP1, MOB4, MORF4L1, MOS, MPHOSPH6, MPL, MPZL1, MRPS30, MS4A2, MSRA, MSX1, MT1G, MTA1, MTAP, MTCL2, MTG2, MTM1, MTMR12, MTMR2, MTR, MUC6, MUSK, MVB12B, MXD3, MYBL1, MYBPH, MYC, MYCL, MYCN, MYH14, MYLK2, MYO6, MYOD1, MYPOP, NADK2, NAP1L2, NAXD, NBEAL2, NCK2, NCR1, NDOR1, NDUFAF4, NEB, NEFL, NEK9, NEO1, NEUROG1, NFATC2, NIBAN2, NIPA1, NKD2, NKX6-3, NLRP7, NMNAT3, NOL10, NOS3, NOVA1, NPAS3, NPBWR2, NR1D2, NR3C1, NR5A2, NRP1, NRSN2, NSD2, NSUN2, NTRK3, NUBP2, NUDT9, NUMBL, NUP133, NUP153, NXPH4, OASL, OLFM4, OLR1, ONECUT2, OPA3, OR7C2, OSGEPL1, OSGIN2, OTOF, OXT, P2RX2, PAIP1, PALM2AKAP2, PANX1, PANX2, PAQR7, PARG, PARM1, PARP10, PATJ, PAX4, PAX5, PAXBP1, PBRM1, PCDHA8, PCDHGA2, PCM1, PCMTD1, PCSK1N, PCYOX1, PDE1A, PDE4C, PDE4D, PDE4DIP, PDE8A, PDIA4, PEA15, PEX10, PEX3, PFKFB2, PFN2, PGM5, PHAX, PHC2, PHEX, PHF10, PHF14, PHF6, PHLDB2, PIANP, PIF1, PIGN, PIGT, PIP5K1C, PKDCC, PKP3, PLCB1, PLEKHA5, PLEKHA7, PLEKHF1, PLEKHG6, PLPP2, PLXDC1, PNMT, PNPLA4, POLG, POLM, POLR1F, POU6F1, PPIP5K1, PPM1B, PPP1R3F, PPP2R1B, PPP2R2B, PPP4R3B, PRKCZ, PRKX, PRLHR, PRPF38B, PRR5L, PRR7, PRSS23, PSIP1, PSPN, PSTK, PTBP1, PTCD2, PTCD3, PTCH1, PTF1A, PTGDR2, PTH2, PTMS, PTP4A2, PTPN13, PTPN4, PTPN5, PYHIN1, RAB28, RAB2A, RAB38, RAB3IP, RAB40B, RAD51D, RADX, RALGDS, RANBP2, RASGRF2, RASL10B, RBBP4, RBM19, RCAN1, RCC1, RELA, RETREG1, RFK, RIMS3, RIMS4, RINT1, RIPK4, RLN3, RNASE1, RNASET2, RNF166, RNF2, RNF4, ROBO4, RORA, RPAIN, RPAP3, RPL13A, RPL15, RPL27A, RPL32, RPL7A, RPS14, RPS2, RPS26, RPS5, RPS7, RPSA, RRN3, RSU1, RTKN2, RTN4RL2, RUNX2, RYR1, S100A12, S1PR1, S1PR2, S1PR5, SAMD3, SAV1, SBDS, SCAI, SCARA5, SCARF2, SCGB1A1, SCN3A, SCO2, SEC62, SELENON, SELENOW, SEMA5A, SEMA6B, SEPTIN11, SERF2, SERPING1, SETD2, SETD3, SEZ6L, SFTA2, SFTPC, SGF29, SH2D1B, SHH, SHISA5, SHMT1, SIGLEC5, SIPA1L3, SIRPA, SLAIN2, SLC12A2, SLC16A7, SLC20A1, SLC20A2, SLC22A11, SLC22A5, SLC24A1, SLC25A12, SLC26A1, SLC30A2, SLC39A5, SLC46A2, SLC4A10, SLC5A2, SLC6A6, SLC6A8, SLIT1, SLIT3, SLPI, SMAD3, SMARCE1, SMC1A, SMC5, SNRNP200, SNTA1, SOCS1, SOWAHA, SOX17, SOX18, SOX3, SOX8, SP3, SP5, SPDEF, SPEG, SPINK7, SPOCK2, SPON1, SPRR1A, SPRR2E, SPRY2, SPTAN1, SQLE, SRF, SRR, SRRM2, ST3GAL1, ST8SIA2, STARD9, STIM2, STK11, STK38L, STK39, STMN2, STMN3, STRBP, STXBP4, SUFU, SUN2, SUPT3H, SUPT7L, SV2A, SYBU, SYNE1, SYNPO, SYT15, SYT2, SYTL2, TAF3, TALDO1, TAMALIN, TARP, TARS3, TASOR, TBKBP1, TBP, TBX1, TBX21, TBX5, TCAF1, TCTN1, TDRKH, TENM3, TFAM, TFCP2, TFF2, TGFB1I1, TGFB3, TGFBI, TGFBR3, TGIF1, THAP11, THEM5, THUMPD1, TIAM1, TIGD7, TLE5, TLX2, TMC6, TMED2, TMEM100, TMEM164, TMEM204, TMEM237, TMEM267, TMEM38A, TMEM63B, TNFAIP2, TNFAIP6, TNFRSF11A, TNFRSF25, TNR, TNXB, TONSL, TOX, TP63, TPM3, TPPP3, TRABD2B, TRAM2, TRAPPC11, TRAPPC12, TRAPPC14, TRAPPC2, TRAPPC4, TREML1, TRERF1, TRIM25, TRIM32, TRIM35, TRIM41, TRMT1L, TRPC1, TSHZ2, TSPOAP1, TTF1, TUBB1, TULP4, TXNRD3, U2AF1L4, UBE2V1, UBXN4, UCN2, UNC13D, UNG, UPF3A, USP18, USP31, UST, UTF1, VAMP2, VDAC1, VEGFA, VENTX, VEZT, VGF, VGLL2, VIPR2, VIRMA, VPS13A, VPS13C, VTN, VWA7, WNT1, WNT10B, WNT4, WTAP, WWOX, XKR6, XYLT1, YIF1B, ZAN, ZBED4, ZBP1, ZBTB1, ZBTB18, ZBTB2, ZBTB38, ZDHHC11, ZDHHC8, ZFP82, ZFYVE28, ZMIZ2, ZNF135, ZNF146, ZNF175, ZNF185, ZNF202, ZNF211, ZNF25, ZNF346, ZNF354A, ZNF362, ZNF446, ZNF467, ZNF469, ZNF488, ZNF496, ZNF507, ZNF529, ZNF540, ZNF559, ZNF566, ZNF57, ZNF598, ZNF638, ZNF703, ZNF704, ZNF764, ZNF778, ZNF783, ZNF83, ZNF831, ZSCAN10, ZXDA
